Source: Rummagene, which extracts columns of genes from supplementary tables. Genes are given as human symbols even where the study used another organism, and not in the table's order.

Genes (127): PLCH2, SPNS2, CDKL2, GXYLT2, FLT4, TRIP6, LRP4, DRD1, BORCS6, CCDC177, KRT18, FAM120A, CRIP1, DDX11, OGFR, COL12A1, MIF4GD, PTPRN2, TMEM65, PROSER2, ZNF415, ATXN2, SEC23B, DNAH2, ZNF326, TMEM243, CCDC88B, HNRNPA1, PAIP1, RAB21, KLRF2, G3BP2, WDHD1, GPT, NEBL, MRPL18, PHF11, KCNC1, BRCA2, TTC29, FAM222A, COL10A1, PLXNA2, KMT2D, IBTK, CEP290, KCNK7, TTC17, PSPC1, CIMAP1B, PRR12, COMMD10, GRM7, OR6K6, KCNQ1, CCNL1, TRAP1, IFT140, TAF1L, PKN2, SPICE1, SNRPE, LGI1, ATP6V1A, MINK1, KLHL4, IQSEC2, ACIN1, DYNC1LI2, CRYGC, BDKRB2, ATP6V1H, CCDC13, HDHD3, C11orf68, MYO3A, TXNDC5, ADD3, ALPK3, SNX3, SNRPB, LSM11, C3orf62, ZNF215, EPS8L2, TXNL4B, CARD9, FTMT, PYROXD2, CPEB3, SHROOM4, CEBPZ, EPAS1, RTBDN, ZNF79, AKIRIN1, ZNF469, TENM4, EDA, CDHR1, PDIA5, DERPC, OR10K2, RAP1GAP, RIMS1, C1orf167, ACHE, ARFGEF1, TLNRD1, SLC12A6, OR2T12, GPCPD1, BMPR2, TMEM247, PRRC2C, HNRNPAB, PAX7, UQCC4, ALG13, STK3, DGKG, VRK2, CENPF, HNRNPD, PRR14, C4orf54, RNF213
Column: EMBJ-42-e114558-s005.xlsx-sheet1-Unnamed_2
Caption: Life Technology Co., Ltd, Wuhan, China. The SDMA‐shotgun mass spectra are provided in Dataset **EV1**  Dataset EV1  Click here for additional data file

Paper: PMC10690468
